Paper: PMC6016006 (part 5 of 5)
Source: Rummagene, which extracts columns of genes from supplementary tables. Genes are given as human symbols even where the study used another organism, and not in the table's order.

Column: fnagi-10-00178.nxml--metaDE
Caption: Table **4**  Priority genes, related miRNAs, and functionsNDUFS1COX4I1SDHCCDC42MAPK8
Genes (6): CDC42, COX4I1, MAPK8, NDUFS1, RAD23B, SDHC

Column: fnagi-10-00178.nxml--Gene
Caption: Table **4**  Priority genes, related miRNAs, and functionsNDUFS1COX4I1SDHCCDC42MAPK8
Genes (5): CDC42, COX4I1, MAPK8, NDUFS1, SDHC
